Gene lists read by software from the paper's tables and supplementary files (Rummagene). Names were converted to human gene symbols, whatever the organism studied; row order is not kept.

Genes (24): FERMT2, BGN, DPYSL3, POSTN, TIMP3, CD44, NOTCH2, VCAM1, PDLIM4, ENO2, RGS4, TGFB1, MATN2, COL6A2, SERPINH1, FUCA1, GPC1, LGALS1, CTHRC1, IL15, MMP3, SLIT3, ITGB3, COL1A1
Column: 13046_2025_3291_MOESM1_ESM.pdf-4-ABI3BP

Genes (24): SFRP1, MMP14, ITGB5, DST, TGFBI, CXCL1, IL32, PFN2, LOX, CD59, PPIB, COL1A2, TNC, VCAN, GPX7, MATN3, NT5E, FZD8, FAP, BMP1, COL6A3, SNAI2, RHOB, FGF2
Column: 13046_2025_3291_MOESM1_ESM.pdf-4-ACTA2

Genes (24): COL7A1, NTM, PLAUR, COL3A1, SFRP4, JUN, SAT1, VEGFA, MCM7, CDH2, CADM1, GREM1, CXCL12, SNTB1, ECM1, PRRX1, TGFBR3, MSX1, GADD45A, FAS, FLNA, IL6, TNFAIP3, LOXL1
Column: 13046_2025_3291_MOESM1_ESM.pdf-4-ADAM12

Genes (24): MEST, HTRA1, LOXL2, COL4A1, VEGFC, ECM2, PLOD1, SGCB, OXTR, SCG2, INHBA, CDH6, CALD1, TGM2, CXCL6, TNFRSF11B, FMOD, COL8A2, GADD45B, PRSS2, MXRA5, FBLN1, LAMA1, SPARC
Column: 13046_2025_3291_MOESM1_ESM.pdf-4-ANPEP

Genes (24): FBLN2, TNFRSF12A, LAMA2, PTHLH, THBS1, SGCD, COLGALT1, ITGA2, MYL9, GAS1, FN1, VIM, LRP1, CALU, MFAP5, CXCL8, P3H1, CDH11, PLOD2, ID2, COL4A2, EDIL3, SDC1, SPOCK1
Column: 13046_2025_3291_MOESM1_ESM.pdf-4-APLP1

Genes (24): MGP, GEM, LAMA3, PCOLCE, COL5A1, ITGA5, EFEMP2, WIPF1, TPM1, PLOD3, SGCG, PTX3, FOXC2, SDC4, COL11A1, CAP2, LRRC15, COMP, MYLK, THBS2, DAB2, FBLN5, SPP1, IGFBP2
Column: 13046_2025_3291_MOESM1_ESM.pdf-4-AREG

Genes (24): THY1, GJA1, FSTL1, CAPG, SERPINE1, TAGLN, PMEPA1, WNT5A, LUM, SLC6A8, PCOLCE2, TPM2, ELN, IGFBP3, NID2, PVR, LAMC1, COL5A2, COL12A1, COPA, ITGAV, MMP1, DCN, FBN1
Column: 13046_2025_3291_MOESM1_ESM.pdf-4-BASP1

Genes (23): PMP22, COL16A1, SERPINE2, DKK1, CCN2, MAGEE1, TPM4, TIMP1, QSOX1, IGFBP4, NNMT, COL5A3, FBN2, TFPI2, EMP3, MMP2, FSTL3, PDGFRB, LAMC2, SLIT2, CRLF1, GLIPR1, ITGB1
Column: 13046_2025_3291_MOESM1_ESM.pdf-4-BDNF

Genes (7): ARID4B, SMURF1, TRIM33, SERPINE1, ID2, NCOR2, CTNNB1
Column: 13046_2025_3291_MOESM1_ESM.pdf-5-Unnamed_0

Genes (7): SMURF2, ID3, NOG, UBE2D3, BCAR3, SKI, ENG
Column: 13046_2025_3291_MOESM1_ESM.pdf-5-Unnamed_1

Genes (7): WWTR1, BMP2, PMEPA1, FKBP1A, IFNGR2, SPTBN1, SKIL
Column: 13046_2025_3291_MOESM1_ESM.pdf-5-Unnamed_2

Genes (7): FNTA, PPM1A, BMPR1A, TGFB1, JUNB, SLC20A1, XIAP
Column: 13046_2025_3291_MOESM1_ESM.pdf-5-Unnamed_3

Genes (6): TGFBR1, SMAD1, PPP1CA, FURIN, KLF10, BMPR2
Column: 13046_2025_3291_MOESM1_ESM.pdf-5-Unnamed_4

Genes (6): TGIF1, CDH1, LEFTY2, HDAC1, PPP1R15A, SMAD3
Column: 13046_2025_3291_MOESM1_ESM.pdf-5-Unnamed_5

Genes (9): ANXA5, TRIB3, PLSCR1, CHKA, MAL2, ECH1, SQLE, HSD17B7, FDPS
Column: 13046_2025_3291_MOESM1_ESM.pdf-6-ABCA2

Genes (8): PMVK, GLDC, SREBF2, ANXA13, MVD, IDI1, ERRFI1, CLU
Column: 13046_2025_3291_MOESM1_ESM.pdf-6-ACAT2

Genes (8): ETHE1, STARD4, JAG1, GNAI1, ATF3, CPEB2, MVK, PNRC1
Column: 13046_2025_3291_MOESM1_ESM.pdf-6-ACSS2

Genes (8): NFIL3, CTNNB1, STX5, FABP5, PPARG, LDLR, GPX8, ATF5
Column: 13046_2025_3291_MOESM1_ESM.pdf-6-ACTG1

Genes (8): FADS2, S100A11, TM7SF2, NSDHL, LGALS3, ATXN2, GSTM2, CXCL16
Column: 13046_2025_3291_MOESM1_ESM.pdf-6-ADH4

Genes (8): TMEM97, SC5D, CYP51A1, FASN, AVPR1A, PCYT2, GUSB, LGMN
Column: 13046_2025_3291_MOESM1_ESM.pdf-6-ALCAM

Genes (8): FBXO6, CBS, DHCR7, HMGCR, SCD, TNFRSF12A, LPL, PDK3
Column: 13046_2025_3291_MOESM1_ESM.pdf-6-ALDOC

Genes (8): FDFT1, CD9, TP53INP1, PLAUR, EBP, HMGCS1, SEMA3B, LSS
Column: 13046_2025_3291_MOESM1_ESM.pdf-6-ANTXR2

Genes (23): MMP9, SC5D, MMP2, SQLE, TGFB1, HMGCR, NOG, GAPDH, TGFBR3, LDLR, ITGA6, TGFBI, STARD4, FABP5, MVD, MMP14, DHCR7, DHCR24, SERPINE1, MMP10, CDK1, PMVK, BMP4
Column: 13046_2025_3291_MOESM1_ESM.pdf-18-Gene_Symbol

Genes (20): RAB13, HARS1, PLIN3, PDCD5, AIMP1, EIF3C, BZW2, DCPS, ITIH2, MOB1B, TPT1, NPLOC4, CCN6, SPAG1, ERO1A, SRSF1, HSPB1, NUDT21, NDRG1, RALA
Column: 13046_2025_3291_MOESM1_ESM.pdf-22-6PGD

Genes (21): PSMD2, VWA1, PPCS, TFPI, ESYT1, HAT1, TPM1, RAB14, CD58, CALR, SRSF9, IGF2R, MATN2, PLOD2, DCTN2, NUDT4, AIP, EIF3D, ARPC2, DRG1, CSRP1
Column: 13046_2025_3291_MOESM1_ESM.pdf-22-A16A1

Genes (27): PTBP1, MATR3, ALCAM, DDAH2, PLOD3, NEURL1, MSLN, ASNS, CSTF1, DSG2, VBP1, EIF3G, ETFA, RNPS1, SYK, SCN2A, CAND1, SF3A1, CNPY2, PAFAH1B1, RAB5C, RAP1GDS1, PPID, SSBP1, TFRC, UBXN1, SAFB
Column: 13046_2025_3291_MOESM1_ESM.pdf-22-AATM

Genes (25): LSM3, PPM1G, CFB, HEBP1, PFDN5, CSTF3, RAB6A, IMPA1, KIF23, COL4A5, SBDS, ETFB, RBBP4, DUS3L, DDX1, UFD1, STAU1, THOP1, MTPN, SF3B2, GFPT1, CAPZB, RTCB, EIF3I, PRMT1
Column: 13046_2025_3291_MOESM1_ESM.pdf-22-ACOT1

Genes (25): DUT, DERA, LSR, RRBP1, TIMM44, MCAM, RAB8A, SRP14, ETHE1, SDC1, EIF3L, KIF5B, PPME1, CUL4B, IPO5, HINT1, OS9, SF3B3, RBBP7, STC2, XRN2, MCM6, ANXA3, PMM2, PTX3
Column: 13046_2025_3291_MOESM1_ESM.pdf-22-ACTBL

Genes (24): HLA-B, PBDC1, NIT1, ELOC, ACOT7, RBMX, IPO7, SRP19, VAMP3, SEPTIN11, MET, DHX15, AP1S1, RAB8B, PGM2, FKBP3, SMU1, GSTM2, PPP1CB, STX7, PRDX4, DNM2, YKT6, MVP
Column: 13046_2025_3291_MOESM1_ESM.pdf-22-ACTN2

Genes (21): CIRBP, SRP72, S100A6, NASP, IST1, PIN4, UBE2M, DCD, PCNP, EEF1G, LASP1, ARF5, RAB10, TOP1, COPG1, MGP, VCAM1, MAP4, DKK3, CBX3, BZW1
Column: 13046_2025_3291_MOESM1_ESM.pdf-22-ADHX

Genes (14): C1GALT1C1, PYGM, ARPC5L, MYH1, FBN1, IL11, GNAI3, PAK1, LMAN1, MAP1B, RPLP0, CD9, COL7A1, EGFR
Column: 13046_2025_3291_MOESM1_ESM.pdf-23-ACBP

Genes (13): COPE, RAP1A, LMCD1, ARRDC1, CDH4, MAT2A, FEN1, RPS6, MYH2, ITGA2, GPI, CACYBP, EHD2
Column: 13046_2025_3291_MOESM1_ESM.pdf-23-ACO2

Genes (14): GAS6, PRSS23, CDSN, LOX, S100A10, RAP1B, EIF3J, B4GALT4, MYH7, CALB2, GRHPR, ITGA5, CST1, MDH1
Column: 13046_2025_3291_MOESM1_ESM.pdf-23-ADAM17

Genes (14): ITGAV, CALD1, MMP2, SAE1, NRP1, HHIP, CLSTN3, RGMB, CHID1, EIF3K, LSM4, GBP2, PSMC3, BANF1
Column: 13046_2025_3291_MOESM1_ESM.pdf-23-AIDA

Genes (14): LTBP2, CHST14, BCL2L2, GDI2, RHOG, HMGB2, SEPTIN2, KIRREL1, MMP9, CYRIB, CALML5, EPHB2, PSMC5, NUCKS1
Column: 13046_2025_3291_MOESM1_ESM.pdf-23-ALB

Genes (12): MMP10, HNRNPR, LAMB2, RPA3, NUDC, PSME3, CLDN1, SF3B6, CBR3, BLVRB, LTBP3, EPS8L2
Column: 13046_2025_3291_MOESM1_ESM.pdf-23-AMIGO2

Genes (14): PA2G4, HSPA13, CCN2, LTBP4, PSPC1, GET3, RPL19, DNAJC9, LDLR, MPZL1, EVA1A, BMP6, COL1A1, SNRPD1
Column: 13046_2025_3291_MOESM1_ESM.pdf-23-ANXA7

Genes (14): RPL27A, COL3A1, PTPRK, LFNG, GIPC1, PABPC4, IGBP1, CD2AP, SNAP23, TSLIG3B, MTHFD1, EEF1A2, BROX, MANF
Column: 13046_2025_3291_MOESM1_ESM.pdf-23-AP2M1

Genes (37): NENF, TIMM44, SMARCC2, CUL3, ARHGAP29, FNBP1, HIP1R, FAHD2A, MIDEAS, SRRT, CIAO2A, VPS28, KITLG, GINS1, SART3, CAVIN3, NQO1, PDHX, SF1, MVK, SNX5, EPN2, TP53BP1, PTBP2, PMPCB, LSM8, GRWD1, DNAJC8, RPL8, UBQLN4, COPZ1, BPNT2, PRNP, AFP, RANGRF, OTUB2, ATP6V1B2
Column: 13046_2025_3291_MOESM1_ESM.pdf-25-AAK1

Genes (38): PTER, DR1, SP100, GSTM3, HK2, SF3B2, RBBP9, LARS2, NT5DC3, FUBP3, DAP, PDP1, BRD2, EPS8, ARHGDIB, SCAF1, PRPSAP2, ATP6V1C1, SRSF7, OTUD6B, TIMP3, AHSG, MYCBP, VSIR, FAM114A2, NISCH, MNAT1, GMPPA, CPSF7, LYPLAL1, UBR4, RPS12, HSPA4L, CBFB, TRIM25, CIAO2B, SMC1A, POLR2G
Column: 13046_2025_3291_MOESM1_ESM.pdf-25-ABCC8

Genes (38): PSMC5, LCMT1, NME7, ATP6V1D, SP8, CPVL, MPST, PTGR2, POLR3B, CIAPIN1, EPS8L2, GABARAP, GMPR2, SDSL, NUDCD2, SMOC1, DBNL, TSLIG3A, PHOX2B, HYPK, RPS4X, DRAP1, RBM15, TRIR, STUB1, CBX5, PAPSS1, BRK1, GTF2F1, SH3GL1, XXYLT1, UBXN1, PALM2AKAP2, MAD2L1, ARHGEF5, TKFC, HLA-DRA, NAA20
Column: 13046_2025_3291_MOESM1_ESM.pdf-25-ABCF1

Genes (38): NUDCD3, NCAM1, DDX3X, ARHGEF7, ALDH2, SMU1, BST2, ESM1, GABARAPL1, UBXN7, PCDHB14, AZGP1, ZC3H14, RAB34, PITHD1, SPRING1, HADH, RPA2, DUT, LEMD2, NNMT, PSMD10, RPS7, SIRT5, MRE11, CKAP4, GNA11, SYMPK, CCBE1, TRMT61A, TMA16, PPIL4, FBP1, CRABP2, HLA-DRB1, MAP1A, SEC23B, ICOSLG
Column: 13046_2025_3291_MOESM1_ESM.pdf-25-ACIN1

Genes (38): SRP54, ETFA, HLA-DRB3, RABGGTA, SECTM1, IPO4, PLCG1, CCS, GNG12, MRI1, DENR, C1RL, CLIC6, GALNT6, PPP1R2, RSL1D1, NUDT3, LIPH, RPAP3, ARPC3, TST, ZFYVE26, NOP2, PCDHB16, NDNF, MAPK13, PSMD6, UCHL5, ANG, EFNB2, BAG2, HDAC1, TACO1, SNRNP70, TMEM106B, SLC1A4, FDX2, CRAT
Column: 13046_2025_3291_MOESM1_ESM.pdf-25-ADA

Genes (38): TTC9C, NOP56, IRF2BP2, UFC1, GAPVD1, HOMER3, TOM1L1, SRPK1, CSTF1, TBC1D13, CD59, SEMA3B, PLG, GNPDA2, RTCA, NECTIN3, RPL11, ANK2, RAC2, MSRA, HDHD3, LOXL4, CAPNS1, CLUH, SNRPB2, ARRDC1, DIABLO, BCAR1, EIF2B2, FKBP5, F10, MAPKAPK2, ZG16B, PSMF1, SLC38A2, PDCD4, NUP93, PRKAR1A
Column: 13046_2025_3291_MOESM1_ESM.pdf-25-ADAM8

Genes (37): EIF3J, OARD1, PDCL3, RAD23A, GCNT2, FMNL1, TOMM34, BIN2, ATG16L1, NPEPL1, ITPA, HERC4, PSMG1, MAPKAPK3, LRPAP1, F2, SRPRA, SLC39A14, MTAP, CSTF2, HS3ST1, AP3D1, SEMA5A, ZNRD2, UTP25, PM20D2, NEK9, TGFBR3, CNTNAP3, TYMP, S100A6, PRKDC, RPL24, DLG1, CDK1, GOLGA6L1, CARHSP1
Column: 13046_2025_3291_MOESM1_ESM.pdf-25-ADAR

Genes (37): SAA1, PRMT3, F5, UBE2S, ATP1B1, CARM1, HSBP1, KCTD12, PDE5A, CTR9, TOP1, RALA, SNU13, RPL30, SETD3, PMM2, BMP4, LRRC40, HGS, SLIT2, APOH, TIAL1, OLFML2A, FN3KRP, COMMD8, MDK, UTRN, EIF4H, MTPN, NEMF, CELF1, NPTN, GFPT2, SRRM1, DNAJB4, GRSF1, PSMG4
Column: 13046_2025_3291_MOESM1_ESM.pdf-25-AFG3L2

Genes (13): ARSK, DDR1, GSK3B, CWF19L1, ANGPTL4, IAH1, CSF3, FLRT2, EXOSC9, CHST3, MLLT10, DNM2, GALNT16
Column: 13046_2025_3291_MOESM1_ESM.pdf-26-2A5E

Genes (13): ANTXR2, DYNC1LI2, IGFBP2, FAM234A, CKS1B, GUK1, EIF2AK2, AFAP1L2, CADM4, CSNK2A1, FMOD, DECR1, ATF6
Column: 13046_2025_3291_MOESM1_ESM.pdf-26-AAMP

Genes (13): AGO1, IDH3A, SACK1H, FNBP1L, GPHN, ATP2B1, EIF2B3, CTHRC1, DYNLL1, AP1S1, HDGFL3, DIP2B, CAMKV
Column: 13046_2025_3291_MOESM1_ESM.pdf-26-AAR2

Genes (13): ATP5IF1, IFI30, EIF2B5, AGO3, PUDP, IDUA, CDH5, DYNLT1, FRAS1, CTNNBL1, APLP1, CNOT1, DNAJB1
Column: 13046_2025_3291_MOESM1_ESM.pdf-26-ABHD10

Genes (14): FBN2, EIPR1, AIDA, COL3A1, GLT8D1, APOB, CDH6, DNAJC10, DCBLD1, BABAM1, IGBP1, EDC4, FURIN, HNRNPUL2
Column: 13046_2025_3291_MOESM1_ESM.pdf-26-ABHD14A

Genes (14): ELMO2, COL4A1, IGSF3, BCLAF1, EDN1, AIMP2, CEP170, GOLGA7, HOOK3, FBXL18, DCLK1, G3BP2, ARFGAP1, DNAJC17
Column: 13046_2025_3291_MOESM1_ESM.pdf-26-ACP2

Genes (11): DCTN6, GABARAPL2, INPP1, BPHL, GOLM2, FGFRL1, AKAP12, CRELD1, EFNA5, ENG, CGB1
Column: 13046_2025_3291_MOESM1_ESM.pdf-26-ADAM19

Genes (14): GALNT12, CHMP4B, AMPD2, HS3ST3B1, FHIT, DTYMK, IPO11, CRIP2, DCTPP1, RNF40, ARPP19, EPB41L2, EFNB1, GRID2
Column: 13046_2025_3291_MOESM1_ESM.pdf-26-ADAMTS7

Genes (18): PLPBP, WDR13, TPRKB, KRT13, LUM, RMDN3, LOXL1, NET1, TBL1X, SEMA4C, MIPEP, RELA, SNX6, RRM2, ODAPH, UBE2T, SMARCA1, STRN
Column: 13046_2025_3291_MOESM1_ESM.pdf-27-ISG20

Genes (18): LAGE3, LRP6, STX7, DIS3, LYAR, UHRF1, AMH, XPO7, PURA, TRIO, PARD3, NMI, SMARCA5, PMP2, TCN2, SOWAHC, POLR1G, RFTN1
Column: 13046_2025_3291_MOESM1_ESM.pdf-27-ITGB5

Genes (18): LAMTOR5, SMC3, POGLUT3, TGOLN2, SERPINA9, PAWR, RPL19, RGS11, YTHDF2, VEGFA, MMP13, LRSAM1, SUMF2, RHEB, TSPAN9, LZIC, SPART, NPTXR
Column: 13046_2025_3291_MOESM1_ESM.pdf-27-ITIH4

Genes (16): PXN, PCDH1, LSM2, TXN2, POLDIP2, SMC4, SF3B4, RPL7, RTN4, NT5C, SRA1, VPS4A, LDHC, THSD4, LZTFL1, SVIL
Column: 13046_2025_3291_MOESM1_ESM.pdf-27-ITM2B

Genes (16): SRRM2, LSM3, MVP, S100A3, TMBIM1, MAPK9, SHC1, VPS4B, RHOG, QPCTL, RPL7A, TXNDC16, SNRPD2, NTAN1, POR, PCDHB13
Column: 13046_2025_3291_MOESM1_ESM.pdf-27-JAG1

Genes (17): NUDT15, TIMM9, TARDBP, VSTM2L, LFNG, MATN3, RANBP3, RPN2, TYMS, SARNP, PRP4K, MYADM, PCDHGC5, RIC8A, SSU72, SMYD5, LSM7
Column: 13046_2025_3291_MOESM1_ESM.pdf-27-JAM1

Genes (17): ABI3BP, SDC1, LGALS8, RAP2B, TNFSF9, UBE2H, ST3GAL2, MEGF8, RIDA, PDLIM4, LSR, WASF2, NUMB, SIRPB1, RPS5, NAGA, PSG5
Column: 13046_2025_3291_MOESM1_ESM.pdf-27-KIF14

Genes (16): RBP4, MICB, UBE2R2, STAMBPL1, LTBP2, RRAS, WASL, OCRL, PSMD14, NECAP2, PGP, RFK, LHFPL2, TATDN1, TOR1AIP1, SNF8
Column: 13046_2025_3291_MOESM1_ESM.pdf-27-KLC1

Paper: PMC11800471
